Paper: PMC8192426
Gene lists read by software from the paper's tables and supplementary files (Rummagene). Names were converted to human gene symbols, whatever the organism studied; row order is not kept.

Column: v1.xml-Table_2-Protein
Genes (6): RGS2, RGS3, RGS13, RGS16, RGS4, RGS5
